Paper: PMC11951027
Gene lists read by software from the paper's tables and supplementary files (Rummagene). Names were converted to human gene symbols, whatever the organism studied; row order is not kept.

Column: v1.xml-Table_1B-Level
Genes (10): C2, C4A, C5, C6, C7, CD1A, CD2, CD4, CD6, SLC25A5
